Source: Rummagene, which extracts columns of genes from supplementary tables. Genes are given as human symbols even where the study used another organism, and not in the table's order.

Genes (76): ACTB, ACTG1, ADPRHL1, AK1, ALB, AMPD1, ANK1, ANKRD2, ANXA5, APOBEC2, ATP2A1, ATP2A3, BDH1, CAMSAP1, CASQ2, CKM, COL28A1, CRYAB, DMD, DNM1L, DST, ENO3, EPB41L1, ERAP1, FABP1, FBLN1, FBP1, FBP2, FMO3, FXR1, GATM, HMGCL, IGF2R, ITIH2, LAMA2, LAMA5, MYH13, MYH15, MYL1, MYL11, MYL2, MYL3, MYOM1, MYOZ1, MYOZ2, NFASC, NSF, NT5C2, NT5C3A, PCK2, PDLIM5, PELO, PKM, PLA2G6, PLIN1, PPA2, RAB18, RBP4, SPTB, TF, TMED7, TMOD4, TNNI2, TNNT3, TNXB, TUBA1A, TUBA3E, TUBA4B, TUBAL3, TUBB4B, TXN, UQCRFS1, USP9X, VDAC3, VIM, XIRP1
Column: 41598_2017_Article_13519.nxml--Protein_symbol
Caption: 95 known proteins differed significantly (P < 0.05) between FO and CO chicks (Table **4**)  Differentially expressed proteins in abdominal adipose tissue of FO vs. CO chicks at 14 dEPB41L1VIMHBAATBA1ANK1NFASCDSTFMO3ACTG1ACTBTBB7ACT5COL28A1SPTBALBA2ML2ITIH2IGF2RBDH1FBLN1TUBA3PELOPLIN1*RAB18*RBP4ANXA5TMED7TFVDAC3TUBAL3TUBB4BTUBA3ETUBA4BPLA2G6NSFERAP1DNM1LTBB3USP9XPIT54TXNHMGCLPKMTNXLAMA5PPA2FXR1GIFNT5C2NT5C3FBP1UQCRFS1LBFABPATP2A3MYH1GCKMMYH1CMYL1PCK2MYH1BMYH1FMYL3CRYABMYSSMYH1EMYH1DPDLIM5ENO3MYLPFAK1MYH1ADMDLAMA2GATMFABP1ANKRD2MYH13MYH15MYL2MYSCADPRHL1MYOZ2FBP2SRCAXIRP1ATP2A1TMOD4TNNI2AMPD1MYOM1APOBEC2CAMSAP1TNNT3CASQ2MYOZ1

Paper: PMC5640664
